Gene lists read by software from the paper's tables and supplementary files (Rummagene). Names were converted to human gene symbols, whatever the organism studied; row order is not kept.

Genes (1463): AARS1, AASDHPPT, AATF, ABCB5, ABCE1, ABCF1, ABCF2, ABT1, ACADM, ACAT1, ACAT2, ACIN1, ACLY, ACO2, ACTB, ACTBL2, ACTG1, ACTN4, ACTR1A, ACTR1B, ACTR3, ADAR, ADSL, ADSS2, AGK, AGL, AHCTF1, AHCY, AHNAK, AHSA1, AHSG, AIFM1, AIMP1, AIMP2, AIP, AK2, AK4, AK8, AKAP8, AKAP8L, AKAP9, AKR1B1, ALDH18A1, ALDH3A2, ALDH7A1, ALDH9A1, ALDOA, ALYREF, AMOT, ANAPC7, ANK3, ANXA11, ANXA5, ANXA6, ANXA7, AP3D1, APMAP, APOB, APRT, ARCN1, ARF4, ARGLU1, ARHGDIA, ARHGEF2, ARL1, ARL6IP4, ARL6IP6, ASNS, ATAD1, ATIC, ATP1A1, ATP1B3, ATP2A2, ATP5F1A, ATP5F1B, ATP5F1C, ATP5IF1, ATP5ME, ATP5MG, ATP5MK, ATP5PB, ATP5PD, ATP5PF, ATP5PO, ATP6V0A1, ATP6V0A2, ATP6V0C, ATP6V0D1, ATP6V1A, ATP6V1F, ATXN2, ATXN2L, AURKB, BAG2, BANF1, BAX, BAZ1A, BAZ1B, BCAP31, BCAS2, BCLAF1, BLVRA, BMS1, BOP1, BRIX1, BSG, BTF3, BUB3, BUD13, BUD31, C10orf90, C11orf98, C1QBP, C1orf35, C8orf33, CA2, CABLES2, CACYBP, CAD, CALML5, CALR, CALU, CAND1, CANX, CAP1, CAPN1, CAPN2, CAPNS1, CAPRIN1, CAPZB, CARM1, CASC3, CASP14, CAT, CBR1, CBS, CBX3, CBX5, CCAR1, CCAR2, CCDC124, CCDC137, CCDC59, CCDC77, CCDC86, CCNB3, CCT2, CCT3, CCT4, CCT5, CCT6A, CCT6B, CCT7, CCT8, CD2AP, CD59, CDC37, CDC40, CDC42, CDC5L, CDCA8, CDK2, CDK5, CDK5RAP2, CDKN2A, CEBPZ, CENPV, CEP128, CEP135, CEP152, CEP250, CEP43, CEP57, CEP63, CFL1, CGN, CHCHD3, CHERP, CHLSN, CHMP4B, CHORDC1, CHTOP, CIAPIN1, CIP2A, CIRBP, CIRSR, CISD2, CKAP2, CKAP4, CKAP5, CKB, CLEC11A, CLIC1, CLINT1, CLNS1A, CLPX, CLTC, CMSS1, CNN3, CNP, CNPY2, CNTNAP4, COA3, COL18A1, COL4A2, COMT, COPA, COPB1, COPB2, COPE, COPG1, COPS2, COPS4, COPZ1, COX4I1, COX5A, COX5B, COX6B1, COX7A2, COXFA4, CPNE3, CPOX, CPSF2, CPSF6, CPSF7, CRNKL1, CROCC, CS, CSDE1, CSE1L, CSTA, CSTB, CSTF1, CTCF, CTNNA1, CTNND1, CTPS1, CTSA, CTSD, CYB5B, CYB5R3, CYC1, DAD1, DAP3, DARS1, DARS2, DAZAP1, DBN1, DCAF13, DCD, DCTN1, DCTN2, DCTPP1, DCXR, DDB1, DDHD1, DDOST, DDRGK1, DDX1, DDX10, DDX17, DDX18, DDX20, DDX21, DDX24, DDX27, DDX31, DDX39A, DDX39B, DDX41, DDX46, DDX5, DDX50, DDX52, DDX54, DDX56, DDX6, DEK, DFFA, DHCR7, DHX15, DHX30, DHX36, DHX37, DHX57, DHX9, DIABLO, DIAPH1, DIMT1, DIS3, DKC1, DLAT, DLST, DNAJA1, DNAJA2, DNAJA3, DNAJB1, DNAJB6, DNAJC7, DNAJC9, DNM2, DNPH1, DNTTIP2, DPM1, DPM3, DPY30, DRG1, DSC1, DSG1, DSG2, DSP, DSTN, DTYMK, DUSP11, DUT, DYNC1H1, DYNC1LI1, DYNLL1, EBNA1BP2, EBP, ECHS1, ECM1, EDC3, EDC4, EEF1B2, EEF1D, EEF1G, EEF2, EFTUD2, EIF2A, EIF2AK2, EIF2B4, EIF2S1, EIF2S2, EIF3A, EIF3B, EIF3D, EIF3E, EIF3F, EIF3G, EIF3H, EIF3I, EIF3K, EIF3L, EIF3M, EIF4A1, EIF4A2, EIF4A3, EIF4B, EIF4E, EIF4G1, EIF4G2, EIF4H, EIF5B, EIF6, ELAVL1, ELOB, ELOC, EMC1, EMD, ENAH, ENO1, ENO2, EPB41L2, EPPK1, EPRS1, ERH, ERLIN2, ERP44, ESRRA, ESYT1, ETF1, ETFA, ETFB, EWSR1, EXOSC1, EXOSC10, EXOSC2, EXOSC3, EXOSC4, EXOSC5, EXOSC6, EXOSC7, EXOSC8, EXOSC9, EZR, F13A1, FAF2, FAM120A, FAM184A, FANCI, FAR1, FARSA, FARSB, FASN, FAU, FBL, FBLL1, FCF1, FDPS, FEN1, FGG, FHL1, FIP1L1, FIS1, FKBP3, FKBP4, FLNA, FLNB, FLOT1, FLOT2, FMR1, FN1, FRY, FSCN1, FTSJ3, FUBP1, FUBP3, FUS, FXR1, FXR2, FYTTD1, G3BP1, G3BP2, GADD45GIP1, GALK1, GALNT10, GALNT2, GANAB, GAPDH, GAPVD1, GAR1, GART, GCN1, GDI1, GDI2, GEMIN6, GIGYF2, GIPC1, GLB1, GLO1, GLUD1, GLYR1, GNAI2, GNAI3, GNB1, GNG12, GNL2, GNL3, GORASP2, GOT2, GPATCH4, GRN, GRPEL1, GRSF1, GRWD1, GSTK1, GSTP1, GTF2I, GTF3C1, GTF3C2, GTF3C5, GTPBP4, H1-0, H1-10, H1-2, H1-3, H1-4, H1-5, H3-7, H3C1, H3C15, H4C1, HACD3, HADHA, HADHB, HAL, HAT1, HAX1, HCFC1, HDAC1, HDGF, HDHD5, HDLBP, HEATR1, HEATR3, HELLS, HELZ2, HERC2, HIGD1A, HINT1, HJURP, HMGB1, HMGB2, HMGB3, HMGN1, HNRNPA0, HNRNPA2B1, HNRNPA3, HNRNPAB, HNRNPC, HNRNPD, HNRNPDL, HNRNPF, HNRNPH1, HNRNPH2, HNRNPH3, HNRNPK, HNRNPL, HNRNPM, HNRNPR, HNRNPU, HNRNPUL1, HP1BP3, HPRT1, HSBP1, HSD17B10, HSD17B12, HSD17B4, HSP90AA1, HSP90AB1, HSP90B1, HSPA4, HSPA4L, HSPA5, HSPA8, HSPA9, HSPB1, HSPD1, HSPE1, HSPG2, HSPH1, HTATSF1, HUWE1, HYOU1, IARS1, IARS2, IDH2, IDH3A, IGF2BP1, IGF2BP2, IGF2BP3, IK, ILF2, ILF3, IMMT, IMP3, IMP4, IMPDH2, INA, IPO4, IPO5, IPO7, IPO8, IPO9, IQGAP1, IRS4, ISG20L2, JPT1, JUP, KARS1, KATNAL2, KCNAB1, KCNK1, KCTD12, KGD4, KHDRBS1, KHSRP, KIAA0825, KIF23, KIF5B, KLHDC3, KNOP1, KPLCE, KPNA1, KPNA2, KPNA6, KPNB1, KPRP, KRI1, KRR1, KRT18, KTN1, LAMTOR1, LARP1, LARP4, LARP4B, LARP7, LARS1, LAS1L, LBR, LDB1, LDHA, LDHB, LETM1, LGALS7, LIMCH1, LIN28B, LIN7C, LLPH, LMAN1, LMAN2, LMNA, LMNB1, LMNB2, LPIN1, LPP, LRPPRC, LRRC59, LSM14A, LSM14B, LTA4H, LTV1, LUC7L, LUC7L3, LYAR, LYZ, MACROH2A1, MACROH2A2, MAGT1, MAK16, MAP4, MAPK1, MAPK1IP1L, MAPRE1, MARCKS, MARCKSL1, MAT2A, MATR3, MAZ, MCM2, MCM3, MCM4, MCM5, MCM6, MCM7, MDC1, MDH1, MDH2, MDK, MEPCE, METAP1, MFGE8, MGST3, MIB1, MIF, MKI67, MKNK1, MMGT1, MOGS, MOV10, MPDZ, MPHOSPH10, MPHOSPH6, MRI1, MRPL1, MRPL10, MRPL11, MRPL12, MRPL13, MRPL15, MRPL16, MRPL17, MRPL18, MRPL19, MRPL2, MRPL20, MRPL21, MRPL22, MRPL23, MRPL24, MRPL27, MRPL28, MRPL3, MRPL30, MRPL32, MRPL33, MRPL34, MRPL35, MRPL37, MRPL38, MRPL39, MRPL4, MRPL40, MRPL41, MRPL42, MRPL43, MRPL44, MRPL45, MRPL46, MRPL47, MRPL48, MRPL49, MRPL50, MRPL51, MRPL52, MRPL53, MRPL54, MRPL57, MRPL58, MRPL9, MRPS10, MRPS11, MRPS12, MRPS14, MRPS15, MRPS18A, MRPS18B, MRPS2, MRPS21, MRPS22, MRPS23, MRPS24, MRPS25, MRPS26, MRPS27, MRPS28, MRPS30, MRPS31, MRPS34, MRPS35, MRPS5, MRPS6, MRPS7, MRPS9, MRTO4, MSH2, MSH6, MSI2, MSN, MT-CO2, MTA2, MTAP, MTCH2, MTCL2, MTDH, MTHFD1, MTPN, MTREX, MYADM, MYBBP1A, MYEF2, MYH10, MYH9, MYL6, MYO1B, MYO1C, NAA15, NACA, NAF1, NAMPT, NANS, NAP1L1, NAP1L4, NASP, NAT10, NCAPD2, NCBP1, NCBP2, NCOA5, NDUFA10, NDUFA13, NDUFA7, NDUFA8, NDUFA9, NDUFB10, NDUFS1, NDUFS2, NDUFS3, NDUFS6, NEFL, NEFM, NES, NFS1, NGDN, NHP2, NID1, NIFK, NIN, NIP7, NIPSNAP1, NKAP, NKAPD1, NKRF, NME1, NMNAT1, NNT, NOB1, NOC2L, NOC3L, NOL10, NOL11, NOL6, NOL7, NOL9, NOLC1, NOM1, NONO, NOP10, NOP16, NOP2, NOP53, NOP56, NOP58, NOS1AP, NPM1, NPM3, NSA2, NSD2, NSF, NSUN2, NT5DC2, NTPCR, NUCLEOLIN, NUDC, NUDT5, NUFIP2, NUMA1, NUP153, NUP155, NUP205, NUP214, NUP43, NUP50, NUP62, NUP88, NUP93, NUP98, NUSAP1, NUTF2, NVL, NXF1, OAT, OCLN, ODF2, OLA1, OTUB1, OXA1L, P4HB, PA2G4, PABPC1, PABPC3, PABPC4, PABPN1, PAFAH1B1, PAICS, PALS1, PARK7, PARP1, PATJ, PCBP1, PCK2, PCM1, PCMT1, PCNA, PCNP, PCNT, PDAP1, PDCD11, PDCD5, PDCD6, PDCD6IP, PDHA1, PDHB, PDIA3, PDIA4, PDIA6, PDLIM1, PEBP1, PELP1, PES1, PFAS, PFDN2, PFKL, PFKM, PFKP, PFN1, PFN2, PGAM1, PGAM5, PGD, PGK1, PGM1, PGRMC1, PGRMC2, PHB1, PHB2, PHF5A, PHF6, PHGDH, PICALM, PITPNB, PKM, PKP2, PLEC, PLRG1, PLS3, PMPCB, PNN, PNO1, POLD1, POLD2, POLD3, POLDIP2, POLDIP3, POLR1E, POLR1G, POLR2A, POLR2E, POLR2H, POLRMT, POP1, PPA1, PPA2, PPAT, PPHLN1, PPIA, PPIB, PPIG, PPIH, PPIL1, PPM1G, PPP1CB, PPP2R1A, PPP2R2A, PPP5C, PPP6R3, PRDX1, PRDX2, PRDX3, PRDX4, PRDX5, PRDX6, PRKAR2A, PRKCSH, PRKDC, PRKRA, PRMT1, PRMT5, PRP4K, PRPF19, PRPF3, PRPF38A, PRPF4, PRPF40A, PRPF8, PRPS1, PRRC2A, PRRC2C, PSAP, PSAT1, PSMA1, PSMA3, PSMA4, PSMA5, PSMB1, PSMB6, PSMC1, PSMC2, PSMC3, PSMC4, PSMC5, PSMC6, PSMD1, PSMD10, PSMD11, PSMD12, PSMD2, PSMD3, PSMD6, PSMD7, PSMD8, PSME3, PSMF1, PSPC1, PTBP1, PTCD3, PTGES3, PTMA, PTRH2, PTRHD1, PUF60, PUM1, PUM3, PURA, PWP1, PWP2, PYCR1, PYCR2, PYCR3, PYGL, QKI, RAB10, RAB14, RAB1A, RAB1B, RAB21, RAB7A, RACK1, RAD23B, RAE1, RALA, RALY, RAN, RANBP1, RANGAP1, RARS1, RASGRF2, RBBP6, RBBP7, RBM10, RBM12, RBM12B, RBM14, RBM15, RBM19, RBM22, RBM25, RBM28, RBM3, RBM34, RBM39, RBM42, RBM8A, RBMS1, RBMX, RCC1, RCC2, RCL1, RCN1, RCN2, RDH11, RECQL, REPIN1, REXO4, RFC2, RFC3, RFC5, RIOK1, RNH1, RNPEP, RNPS1, RO60, RP9, RPA1, RPF1, RPF2, RPL10, RPL10A, RPL11, RPL12, RPL13, RPL14, RPL15, RPL18, RPL18A, RPL19, RPL21, RPL22, RPL22L1, RPL23, RPL23A, RPL24, RPL26, RPL26L1, RPL27, RPL27A, RPL28, RPL29, RPL3, RPL30, RPL31, RPL32, RPL34, RPL35, RPL35A, RPL36, RPL36AL, RPL37, RPL37A, RPL38, RPL4, RPL5, RPL6, RPL7, RPL7A, RPL7L1, RPL8, RPL9, RPLP1, RPLP2, RPN1, RPN2, RPRD1A, RPRD1B, RPS11, RPS12, RPS13, RPS14, RPS15, RPS15A, RPS18, RPS19, RPS19BP1, RPS2, RPS20, RPS21, RPS23, RPS24, RPS25, RPS27, RPS27A, RPS28, RPS29, RPS3, RPS3A, RPS4X, RPS5, RPS6, RPS7, RPS8, RPS9, RRBP1, RRM1, RRP1, RRP12, RRP15, RRP1B, RRP8, RRP9, RRS1, RSL1D1, RSL24D1, RTCB, RTN4, RTRAF, RUVBL1, RUVBL2, S100A10, SACM1L, SAFB, SAFB2, SAMHD1, SAP18, SARNP, SART1, SART3, SBSN, SCAF1, SCAMP2, SCFD1, SDCBP, SDHA, SEC13, SEC22B, SEC23A, SEC23IP, SEC31A, SEC61B, SEC63, SERBP1, SERPINH1, SF1, SF3A1, SF3A2, SF3A3, SF3B1, SF3B2, SF3B3, SF3B4, SF3B5, SF3B6, SFPQ, SFXN1, SHMT2, SHROOM3, SLC16A1, SLC25A1, SLC25A11, SLC25A13, SLC25A3, SLC25A4, SLC25A5, SLC25A6, SLC38A2, SLC3A2, SLIRP, SLTM, SMARCA4, SMARCA5, SMC1A, SMC2, SMC3, SMC4, SMN1, SMU1, SNAP23, SND1, SNRNP200, SNRNP40, SNRNP70, SNRPA, SNRPA1, SNRPB2, SNRPC, SNRPD1, SNRPD2, SNRPD3, SNRPE, SNRPF, SNU13, SNW1, SOD1, SON, SORCS2, SPATS2L, SPCS2, SPOUT1, SPTAN1, SPTBN1, SRCAP, SREK1, SREK1IP1, SRI, SRM, SRP14, SRP68, SRP72, SRP9, SRPK1, SRPRB, SRRM1, SRRM2, SRRT, SRSF1, SRSF10, SRSF11, SRSF12, SRSF2, SRSF3, SRSF4, SRSF6, SRSF7, SRSF8, SRSF9, SSB, SSBP1, SSR3, SSR4, SSRP1, STAU1, STAU2, STIP1, STMN1, STMN2, STOML2, STRAP, STRBP, STT3B, SUB1, SUCLG1, SUGP2, SUGT1, SUMO2, SUN1, SUPT16H, SUPT6H, SURF6, SYNCRIP, SYNE1, SYNE2, SYNE3, TACO1, TAF15, TAGLN2, TALDO1, TAMM41, TARBP2, TARDBP, TARS1, TBCA, TBCB, TBL2, TBL3, TCERG1, TCOF1, TCP1, TECPR1, TECR, TFAM, TFG, TFRC, TGM1, TGM3, THRAP3, TIA1, TIAL1, TIMM13, TIMM44, TIMM50, TIMM8A, TIMM8B, TIPRL, TJP1, TKT, TLN1, TM7SF2, TM9SF2, TMED10, TMED9, TMEM109, TMEM201, TMEM43, TMPO, TMX1, TNPO1, TOMM20, TOMM22, TOMM40, TOMM70, TOP1, TOP2A, TOP2B, TOR1AIP1, TP53, TPD52L2, TPI1, TPP1, TPR, TPT1, TRA2A, TRA2B, TRAF7, TRAP1, TRIM27, TRIM28, TRIP12, TRIP13, TRMT10C, TRMT112, TRMT1L, TSLIG3A, TSLIG3B, TSNAXIP1, TTN, TUBA1C, TUBB, TUBB3, TUBB4A, TUBB4B, TUBB6, TUBB8, TUFM, TXLNA, TXN, TXNDC17, TXNDC5, U2AF1, U2AF2, U2SURP, UBA1, UBA2, UBAP2L, UBE2M, UBE2O, UBR5, UBTF, UBXN1, UCHL1, UCHL5, UMPS, UNC45A, UPF1, UPF3B, UQCRB, UQCRC1, UQCRC2, UQCRH, UQCRQ, USO1, USP10, USP14, USP49, USP5, UTP11, UTP14A, UTP15, UTP18, UTP23, UTP3, UTP4, UTP6, VAPA, VAPB, VARS1, VAT1, VBP1, VCL, VCP, VDAC1, VDAC2, VDAC3, VIM, VRTN, VTA1, WDR1, WDR12, WDR18, WDR3, WDR36, WDR43, WDR46, WDR5, WDR6, WDR74, WDR75, WDR77, XAB2, XPO1, XPO5, XRCC5, XRCC6, XRN2, YARS1, YBX1, YBX3, YTHDC1, YTHDC2, YTHDF2, YTHDF3, YWHAB, YWHAE, YWHAG, YWHAH, YWHAQ, YWHAZ, ZC3H11A, ZC3H14, ZC3H15, ZC3HAV1, ZCCHC10, ZCCHC17, ZCCHC3, ZCCHC9, ZFP62, ZFR, ZKSCAN8, ZMPSTE24, ZNF14, ZNF207, ZNF22, ZNF326, ZNF346, ZNF35, ZNF48, ZNF512, ZNF532, ZNF629, ZNF638, ZNF709, ZNF768, ZNF771, ZNRD2
Column: LSA-2018-00070_TableS1.xlsx-S1B_HEK293-Unnamed_44

Paper: PMC6238541
